Source: Rummagene, which extracts columns of genes from supplementary tables. Genes are given as human symbols even where the study used another organism, and not in the table's order.

Genes (11): AGBL2, CRABP1, EDIL3, FEZF2, LMX1A, NR2E1, NTN4, PLAAT3, SOX12, SP5, WNT1
Column: 1471-2105-9-337.nxml--gene_symbol
Caption: the DMH dataset by all three methods. MLDA identified 115 loci (113 hypermethylated and **2**)  24 loci identified by MLDA, PAM and SAM as differentially methylated candidates in the comparison between A2780 cisplatin sensitive and cisplatin multiple-selected resistant cell linesCRABP1SOX12FEZF2NTN4AGBL2EDIL3BC127881WNT1NR2E1LMX1AHRASLS3SP5

Genes (40): ADGRB2, AGBL2, C2CD4B, CALD1, CDS1, CRABP1, CSNK1A1, DLC1, EBF2, EBPL, EDIL3, FEZF2, FOXA1, FOXD1, FOXD3, GGH, GLS2, HELT, INTS6, LIPG, LMX1A, MAMDC2, MLLT6, NALCN, NR2E1, NTN4, P2RY8, PCDH15, PCDH20, PLAAT3, PMAIP1, SHC4, SLC16A7, SLITRK3, SOX12, SP5, SYVN1, TFAP2C, TNFAIP3, WNT1
Column: 1471-2105-9-337-S1.xls-result-gene
Caption: Finally, **1**  Additional file 1115 differential methylated candidates identified by MLDA in A2780 series cell lines  Click here for file

Paper: PMC2529322
